Source: Rummagene, which extracts columns of genes from supplementary tables. Genes are given as human symbols even where the study used another organism, and not in the table's order.

Genes (5): MATN3 MTR LSS ERMAP TTR
Column: jmir_v25i1e47621.nxml--Day_3
Caption: The summary of answers to the initial questions are presented in **Table 1**  Diagnoses provided by ChatGPT in response to questions categorized by rater and dayCTSMSPNNDeLSSSCKOADDHOA

Genes (6): TTR ERMAP LSS NDP MATN3 MTR
Column: jmir_v25i1e47621.nxml--Unnamed_6
Caption: The summary of answers to the initial questions are presented in **Table 1**  Diagnoses provided by ChatGPT in response to questions categorized by rater and dayCTSMSPNNDeLSSSCKOADDHOA

Paper: PMC10541638
